Gene lists read by software from the paper's tables and supplementary files (Rummagene). Names were converted to human gene symbols, whatever the organism studied; row order is not kept.

Genes (6): IL2, IL4, IL5, CXCL1, IL6, IL10
Column: 44319_2024_Article_130.nxml-Table_1-Unnamed_0

Paper: PMC11094096
